Paper: PMC3624094
Gene lists read by software from the paper's tables and supplementary files (Rummagene). Names were converted to human gene symbols, whatever the organism studied; row order is not kept.

Column: v1.xml-Table_2-Gene_symbol
Genes (34): AASS, ADH4, CD24, CDKN3, CPD, CYP3A4, DEPDC7, DPYS, GLYAT, GLYATL1, GORASP2, HDLBP, KDELR1, KLF9, MASP2, MAT1A, MYLK, NARF, NDUFS8, NOMO2, PAH, PCK1, PGLS, PIK3R1, PON1, PPARGC1A, RCL1, SLC38A2, SLC38A4, TYMS, UBE2C, UGT2B15, XPOT, YY1AP1
